Paper: PMC11782777
Gene lists read by software from the paper's tables and supplementary files (Rummagene). Names were converted to human gene symbols, whatever the organism studied; row order is not kept.

Column: jcbn24-86_ST01.pdf-0-Gene
Genes (40): ANXA5, CCL4, BCL11B, CCR3, BCL2, CCR1, CCL3, CCL2, CD2, CD247, CCR9, BTG1, CCR4, CD244, CCR8, CCL5, APOBEC3G, CASP3, CD160, B3GAT1, CCR5, CCND2, CCR6, CCR10, BIN2, CCL1, BTLA, CD274, CCR2, AURKB, BCL6, CCNB1, BAX, CCR7, CD27, CCL20, AIM2, CBLB, ARL4C, VSIR

Column: jcbn24-86_ST01.pdf-0-Gene_1
Genes (40): CXCL8, DUSP2, CD7, CD3D, CSF2, CD9, CD3E, CD52, CD8A, CXCR4, CD6, CD300A, CHI3L2, CD3G, CD4, CD8B, CNOT2, CXCR1, CD5, CTSW, DUSP4, DUSP1, CXCR6, CD40LG, CLC, CXCL10, CXCL13, CD70, CXCR5, CST7, CX3CR1, CXCR3, DPP4, CXCL9, CD69, CD48, CTLA4, CLEC2D, CD44, CSF3

Column: jcbn24-86_ST01.pdf-0-Gene_2
Genes (40): EGR3, GZMA, FOXP1, FOXO1, FBXO22, GNLY, GIMAP2, GZMH, FOXP3, GAPDH, GATA3, HLA-DPA1, HAVCR2, GIMAP7, FOSB, HLA-DQB1, ENTPD1, FYN, EOMES, GZMM, FYB1, HLA-DQA1, FASLG, GHR, HLA-DMB, HLA-C, F5, GZMB, FOXO3, GIMAP5, GZMK, HLA-DMA, HLA-DRA, FAS, HLA-DPB1, HLA-A, HLA-DRB3, FOSL1, GLG1, EGR1

Column: jcbn24-86_ST01.pdf-0-Gene_3
Genes (40): IL12RB1, IER3, IL15, IL1R2, IL2, IL18R1, IL12RB2, IL17F, IL15RA, IL6, ICOS, IL6R, IL9, ICAM1, IL4, IL17A, IL12A, IL23R, IL13, IL31, HMMR, IL4R, IL5, IER5, IL3, IL32, HMGB2, IL2RB, IL22, IL9R, IRF4, IL21, IL25, IL18RAP, IL7R, IFNGR1, IFNG, IKZF2, IL18, IL2RA

Column: jcbn24-86_ST01.pdf-0-Gene_4
Genes (40): NCR3, ITGAM, LTA, KLRC3, KLRC4, LIF, LCK, LAP3, LGALS1, KLRF1, OAS1, NKG7, ITGAE, KLRG1, JUNB, ITGB2, NINJ2, LEF1, LAT, LAG3, KLRB1, ITGAL, LILRB4, KLRC1, LRRC32, ITK, LTB, JUN, MYC, MKI67, NAMPT, LGALS3, ITGAX, NT5E, IRF8, KLRK1, ITGA4, LAIR2, LAT2, KIT

Column: jcbn24-86_ST01.pdf-0-Gene_5
Genes (39): PIK3IP1, TGFB3, TBX21, PDCD1, TK1, SELL, PRDM1, PTGDR2, TLR9, MYO18A, RUNX3, TNFRSF4, TCF7, PTTG2, SPOCK2, SLAMF1, STAT1, SELPLG, PMCH, TGFB1, RORA, TNFRSF25, TLR2, PYCR1, TIGIT, STAT6, STAT4, SPP1, S1PR1, PRF1, PECAM1, STAT3, TNFRSF18, STAT5A, PASK, RORC, SEMA7A, TNFRSF1B, TNF

Column: jcbn24-86_ST01.pdf-0-Gene_6
Genes (17): TNFSF10, ZAP70, ZBTB16, VNN2, TOP2A, UBE2C, TRIB2, NCOR2, TNFRSF9, ZNF683, TRAT1, ZBED2, XCL1, TNFRSF8, TYMS, TXK, TSPAN32
